Paper: PMC11221477
Source: Rummagene, which extracts columns of genes from supplementary tables. Genes are given as human symbols even where the study used another organism, and not in the table's order.

Column: IDRD_31_2372277.nxml-Table_1-Formula
Genes (7): ATP5PF, F2, F3, F5, F7, F8, F9
